Paper: PMC6993260
Source: Rummagene, which extracts columns of genes from supplementary tables. Genes are given as human symbols even where the study used another organism, and not in the table's order.

Column: EC-19-0510.nxml--Gene
Caption: selection. Eleven newly acquired mutations shared among all resistant cell lines are shown in **Table 2**  Variants shared among all resistant cell linesCD34FLNBLRP4PLXNB1HOMER3PLCH1PRSS50PDE12SLCO1B7ABHD14A-ACY1GNL3
Genes (10): ABHD14A-ACY1 CD34 FLNB GNL3 HOMER3 LRP4 PDE12 PLCH1 PLXNB1 PRSS50
